Paper: PMC9234763 (part 1 of 2)
Gene lists read by software from the paper's tables and supplementary files (Rummagene). Names were converted to human gene symbols, whatever the organism studied; row order is not kept.

Column: vdac084_suppl_supplementary_table_s3.xlsx-Hypermethylated_NF2alt_vs_NF2Wt-gene
Caption: samples. An average of >91% of targets per sample had at least 80× coverage (**Supplementary Tables 3**)  Click here for additional data file
Genes (54): TLL1, RHOBTB1, GJB6, ARL11, PDZRN4, MKX, ITGA6, ST6GALNAC1, TNFRSF10D, RAPGEF5, VSNL1, CHRNA2, MTMR7, C19orf33, PTGER1, CRYGN, FAM181B, RBM47, GJB2, NOS3, GLDC, NECAB2, MIDEAS, ITGB4, ARHGAP32, VWA5B1, PRDM16, RAPGEF4, HTR3A, HOOK1, SEMA6D, PODN, ICAM5, ADPRH, HS3ST3A1, LRRTM3, KDR, PTHLH, CASTOR1, ADRB1, SSTR3, IRX3, IRS1, MPPED1, GMPPA, F13A1, RBP1, RNF144B, COL9A2, SLC24A4, DGKH, HOXC6, RAB38, STOX2

Column: vdac084_suppl_supplementary_table_s3.xlsx-Hypomethylated_NF2alt_vs_NF2Wt-gene
Caption: samples. An average of >91% of targets per sample had at least 80× coverage (**Supplementary Tables 3**)  Click here for additional data file
Genes (197): C9orf78, MNT, MAD1L1, ANKRD6, GABARAP, ASAP3, CHRNA5, SCRN1, ENG, CIMAP1B, ATL1, TGOLN2, NFAM1, BNIP3, ATXN7L2, RALGDS, CCDC158, NHERF2, TMEM273, LGI4, ZBP1, APOL1, BCR, BGLAP, CNTN4, CDH12, RFESD, SPG11, ELL2, WNT10A, BTN3A3, PLXNB2, FBLN1, MSX1, NDUFAF3, HMGB2, SCO2, PDZK1IP1, CCDC127, PHF23, RASA3, MCRIP2, ASL, CYRIA, TMT1A, SLC25A11, CHCHD10, ATIC, GNA13, NDUFAF6, FSCN1, BICD2, TYMP, CDKN1A, BUB1B-PAK6, GASK1B, SNX18, AP2A2, SDHA, FXYD7, HPS3, DALRD3, NARS1, PPARA, AIFM2, IFI30, SLC17A5, BRF1, MAPK8IP3, MAN1B1, SMOC2, TSPO, SIRAL2, LRP5, GLDN, SPATA20, TJAP1, MIF4GD, WFDC1, MLLT11, CBLN3, LTC4S, MTAP, DPP3, ZFP36, IER3, FXN, LRATD2, KHNYN, GPSM1, SEMA4F, CD38, C1QTNF3, SLC35E4, ATP2B4, TBXA2R, KREMEN1, AOC2, RAB31, SLC35C1, MEIS3, ARHGEF11, PROCA1, EVA1B, PPP1R18, P2RY13, CACNA1S, COX6A2, ATG14, ZNF454, DEPDC7, USP20, LST1, SFRP2, EML1, ARHGEF6, SCPEP1, LYST, CBFB, PSTPIP1, CEP135, OVGP1, GAPT, PIGBOS1, ROBO4, STAT5A, LAMTOR4, CREG2, SPTBN4, IMPA2, SQLE, CLCC1, MAL, VWA1, METTL26, CD34, DMBT1, NXPE3, CALR, MYEOV, NT5C3B, BICDL1, GLRX, ACY3, SIK3, GALNT10, ANKRD29, ILKAP, OSMR, ATF7, OTUB1, KAZALD1, PIGB, CLEC10A, LRCH1, RNF180, KLHL10, HPGD, HLA-DMB, BLVRB, BTBD19, ANO2, CLINT1, GRPEL1, ERLIN2, RHBDF1, ANGPT1, HSD17B14, FES, MAS1L, RNF167, FARSA, CRYZL1, GRIN3B, PPOX, ZNF836, FLOT1, CTDSPL, IL32, LCE1D, ANKRD46, RTP4, PURA, SLC26A5, RAB27A, PGM1, TMEM140, PRKAR2A, RAB11FIP3, FGL2, MXD4, TBX6, MMP11, ADA, ITGB3BP, GPD2, IPO13

Column: vdac084_suppl_supplementary_table_s2.xlsx-Hypermethylated_Promoters-gene
Caption: Our cohort included 31 surgically resected meningiomas (**2**)  Click here for additional data file
Genes (865): PAX6, EZH2, SURF4, CHGA, UCK1, RAB31, KCNS2, RCBTB2, COL15A1, CHDH, KIZ, RSPH9, ZNF233, ARSD, ABHD15, SYMPK, SPINT1, LOXL3, TBXA2R, SLC26A8, KCNQ1, CABYR, GPR62, CD274, CHKA, WFIKKN1, CHRD, CMKLR1, ALDH5A1, CAPG, GRIN2C, SP8, LRRC32, CARD11, P4HA3, EBF4, SCRN1, TAC1, RIN3, SLC45A4, GPC2, CD34, ITGB3BP, KANK3, MAP3K10, S1PR1, PARVA, USP6NL, PDZD2, PNMA2, BCL11B, ADRA2B, UPP1, KLF16, AMN, CLEC17A, TNFRSF1B, GRM6, IQGAP2, UGT8, CAMSAP3, B3GALNT1, ANXA6, STXBP2, LMF1, KCNN1, WDR17, RTN2, CDKN1A, ZNF318, CASR, AKR7L, IL17RB, GFI1, CCL25, SPAG9, CHCHD10, GRHL2, SEC14L4, BMP1, SVBP, PCYT2, HUNK, SIK3, ADCY3, MROH7, RIPPLY2, TP53I13, ISM2, EOMES, WT1, NANOS1, ILDR1, SHROOM2, FABP5, ARHGAP32, MAP4K1, NTRK1, NR4A1, RNF122, CHRNB1, SOWAHA, WIPF3, HPDL, PDE4A, SLC26A4, ARHGDIB, DEUP1, FEV, LRRK1, ILKAP, PHOX2B, IL15RA, TJP1, IL12RB1, EPOR, DUOXA1, FBLL1, PAX8, OSBPL1A, COL26A1, RNF175, ZNF268, SNX22, SOX14, COMT, RNF180, PCDHGA4, FBXO5, RPL22, JPH2, PRSS27, GJA5, NTAQ1, MCTP2, TCHP, ATP6V0C, PTMA, NUP210, PSMA1, MAPK4, EIF3K, TNFRSF10A, P4HA2, PLLP, LYPD1, PDCD1LG2, DYRK2, TP73, DUSP1, ASB2, GCSAM, LZTS2, GPLD1, MT2A, DRD2, POPDC3, MXD3, LYST, SLC4A11, ITPR1, TMEM168, TMEM71, ZCWPW1, MT1H, ABCG8, GUCY2D, PIGX, HOXB8, PRR29, PRKX, SACK1G, STKLD1, CIMIP2C, PRIMA1, MESP1, VAX1, PKN1, RASA3, DPY19L4, DLG1, EPC2, DFFA, CDX2, SLA2, GPRIN3, NDST3, SLC18A2, MAD2L2, RASSF1, RBP4, FAM89B, FUOM, GYPC, KCNJ8, OTP, DOK5, CFAP74, DHX40, OSR2, FRAT1, BMAL2, ACER3, CD58, HPS3, IMP4, CKLF-CMTM1, KHNYN, MAN1B1, IRAK3, NMD3, FAM131C, GPR25, HOXD12, PFN1, GSX1, SLC4A10, CFAP54, BAIAP3, PRR36, COG2, RAB42, MNX1, DOCK2, MATN4, SOX17, TIMM10, TMEM273, LRATD2, PHC2, SERPINA12, DGCR6, TM6SF1, DGKI, CIB2, SOX18, CPEB1, EFHC2, TSHZ2, KSR2, MED13L, HOXA11, NEFL, MRPL38, GPC5, TSPO, ELOVL2, ANKH, CD83, SALL4, RAMP1, OXT, KY, CD68, SLC15A3, IMPA2, TAL1, LENG9, CSNK1E, DRD1, PCDH9, GHSR, BATF2, BSX, GOLT1A, MKLN1, SLC22A4, ANKRD27, HES5, TRIL, SERTAD4, TMEM196, PAQR3, PPIC, SERPINE2, GSTP1, PRAC2, SEMA3G, MCOLN1, PGM1, SLC10A4, PPP1R14A, JDP2, BCR, RIPK3, MYCL, DLX1, CLDN7, FBLIM1, TAF5L, TMEM52, NCMAP, CLINT1, C2CD4B, AKR1A1, TMEM229A, GNA13, SLC26A5, CCR1, NPW, UAP1L1, PPOX, RREB1, PRLHR, SHOX2, CD38, PRSS12, SLCO3A1, PTH2, MFGE8, CXCL16, SIM1, TANK, MRPS15, ADAM8, HSD17B14, MADD, H1-0, CIDEA, SNN, FLOT1, PRDM6, ANKRD60, ST3GAL6, SLC35E4, PPIE, PYY, FZD10, ARL4C, HES4, SLITRK3, MIEF2, ADPRH, FAM78A, ACAA2, SP140L, PLAGL1, CRHR1, TMEM154, CACNA2D3, MYO10, CHST9, P3H2, RACK1, TP53I11, GNPDA1, SLC33A2, ITGA11, PIK3AP1, KIF17, EYA4, MEPCE, GALNT10, CRACDL, LPP, FKBP8, WNT10B, CFAP90, C22orf15, HLA-G, FAM181B, MCIDAS, NMBR, BOLA3, CENPX, MTA3, RRAGD, VMA22, AP3B2, TNFSF9, USB1, DUOX1, ZFP42, PLEKHO2, TGM6, TFAP2C, ZNF236, SIRT5, GJA3, TBX20, C16orf86, SGPP2, THSD7A, OLIG3, MOXD1, CD164L2, HEYL, FLII, GPR153, HOXC6, SNX6, SLC16A11, SYCN, SPON1, DSC2, ITIH5, RFX4, KDM2A, GCM2, MAD1L1, SNX5, SEMA6C, RGS9BP, EPHX4, ATP2B4, BNIP3, KAZN, HLA-E, SAMD1, PREX1, SLC2A4RG, C20orf96, CAMK2N2, LBX1, EFNA2, HOXD13, ALDOC, MAST3, FAM167B, NEIL1, PCED1B, NEFM, KCTD15, ATP12A, RGS10, EFNB3, CASKIN1, TRIM67, DENND1C, TCF15, ALPK3, TSPAN13, PRSS50, SCRT2, RHOBTB1, S100A5, MEGF11, PRRG4, SCARF1, CDHR1, CFAP97D2, HHEX, KCNB1, AKAP12, NMRK2, OCA2, IL17RA, KL, GADD45GIP1, RIOX1, DRAXIN, AXIN2, KCNH3, PRR16, NEURL1, NXPE3, DHRS12, PRDM1, SOX8, DPYSL2, NRROS, FERD3L, PPP1R3G, C1orf174, ERAP1, CACNA1H, YPEL2, KLF14, OTX1, ERLIN2, SLIT3, EBF3, HOXA7, PCYOX1, RAB11FIP4, ITGA9, PPARA, PITX3, NPY5R, ECHDC3, RHEB, ANK1, MYO9B, VWA1, PPP1R18, HERC1, LAMTOR4, HAUS8, KLHL42, ZMYND15, PTK2, SPATA24, NRM, NAAA, KRAS, PLXND1, ZNF362, BRINP3, CALHM6, SLC22A17, AVP, DUSP26, CHST14, GOLM1, TWIST2, GDF3, EDN3, GSDME, TTI2, MGME1, C12orf56, COXFA4L2, CCDC134, CKLF, GAS2L1, TXNRD2, FZD5, MLLT6, BNC1, SPINK2, HMX2, PDE8B, B4GALNT3, SLC7A14, STXBP5L, HNRNPA2B1, AMIGO2, PFDN1, CNTFR, PCDHA13, TNIP1, IVNS1ABP, PELI2, BCOR, FEZF1, QDPR, KANK4, ZNF143, LRRN2, PDE3B, CD93, THEMIS2, ITPRIPL2, SLC17A9, MMP9, EVC2, FOXA3, POLR3D, P2RX7, GAREM1, SOX21, PLPP4, TMBIM6, BCL6B, FAM110A, PTER, SEL1L3, ENKD1, MYL3, TRPC4, STMND1, CCR4, MAJIN, NFE2L1, IER3, PRSS36, WRAP73, IPO13, SLC12A8, GSG1, TMEM54, NPY1R, VMO1, PIP5K1B, TANC1, SYNDIG1L, CDKN1C, SMCHD1, SLC37A1, GRK5, NRIP3, AAAS, LIMD2, NKAIN3, HPN, NCCRP1, NDFIP1, FRMD5, HSF4, NFATC3, COCH, CBLN3, GAL3ST4, YBX2, EEF1E1, H2BC11, DMKN, RFTN1, MCRIP1, HPCAL4, SYNGR3, GAREM2, PHF12, ARFGEF3, CHMP4B, TMEM171, PICALM, TNFRSF10D, GNG13, FBLN7, PRR7, SMIM32, DRC7, ABCA3, IGDCC4, FFAR4, MDK, NT5DC3, ALX1, JAK3, ATAD2, ANGPT1, C1QTNF4, GRB10, PLEKHA2, ICAM1, TYMS, CLIC6, KCNG3, SMIM20, CABP1, SUSD3, ZNF296, DLX5, NANS, PEX14, SLC17A3, PCDHA7, ATL3, VAT1L, CCDC136, ANKRD6, TBX2, RFFL, NHERF2, FAIM, NIN, PAG1, DGAT1, PDGFRA, ZNF638, IFI44L, TRIB1, SLC22A16, RSPH1, IGFL4, SAMD14, LRRC45, BRF1, NEURL1B, ULBP1, APBB1IP, BEAN1, GLI3, TUBG2, RFESD, KLK13, TK2, GFY, SH2D6, XKR4, TPPP2, PDX1, PCDHAC2, DMRTA2, MT1G, MMP11, PRKCZ, PDZRN4, CMTM3, RANBP17, STXBP3, TMEM220, PAX3, PITPNM3, STAG3, AP3B1, RASSF10, C17orf107, FKBP4, MUC17, USP3, CFAP251, GPSM1, TXLNA, AQP6, KIF21B, FBLN1, GPR63, LIMD1, ZNF836, FOXI2, IDH3A, SHISAL2A, PROK2, PRR18, CD3E, PRDM14, MAL, REST, C1QL1, ECH1, DNAH2, CDH12, NETO1, TENM3, ADAM32, PDYN, B4GALT6, RGCC, KIF1A, HMX3, NAGS, ST14, FHIP1A, GLRX, SHISA8, CALCB, NTF4, SDR42E1, TENM4, ZNF319, GLIS2, THPO, ZSCAN5A, DAW1, DMTN, ST8SIA5, HCK, DSG2, SERINC4, LGR5, SPAG6, CTNNA1, PACS2, ZNF598, PATZ1, PHAX, PTPN22, LYN, H1-1, FOSL1, FAM131B, ADNP2, STK32B, REX1BD, IL12RB2, FGFR4, SEC14L2, BAALC, GDF7, VSX2, DBX1, AIG1, SARDH, PTGER3, MEIOC, TCEA2, EGFLAM, MMP23B, CACNA1G, TBL1X, C2orf72, EPHA1, RASD1, TSPYL5, ISL2, SDC3, NABP1, PI4K2B, TMEM98, FAM149A, ADAM15, BIRC2, IFT54, LPCAT2, LAMA3, NFAM1, TMT1A, GLIS1, PAX7, PUM1, JAZF1, MEIS3, IRF5, H2AC11, COL18A1, KRT15, RASGEF1C, TAFA5, ERMAP, H4C9, OXSR1, MLXIPL, MLNR, FAM171A1, MEIS2, ADAM11, OVOL1, ATP11A, BHMT, URB2, MYLK, MAP10, NOS1AP, CBX4, ECEL1, CCDC141, IQSEC1, EN2, RTN4, SHF, CHP2, ADGRL4, MRM1, KIF3A, PRDM13, CHD6, STK32C, COL12A1, SEMA6A, ST8SIA4, CENPV, C11orf91, PHF11, BBC3, TNFRSF10C, CPA6, CTPS1, VAMP2, C2CD4D, MAP7, KCNJ12, RBPJL, GPR143, IGFBP7, FAM193A, DMRT1, TXNDC5, SHANK3, NFE2L3, PODN, CUL9, TBXT, GAL, EPCAM, SLC6A3, DKK2, MTRR, EVX2, SH2D5, TYMP, ZNF395, GPC1, MAP3K21

Column: vdac084_suppl_supplementary_table_s2.xlsx-Hypomethylated_Promoters-gene
Caption: Our cohort included 31 surgically resected meningiomas (**2**)  Click here for additional data file
Genes (487): FERMT2, CCND3, LUC7L, ZNF83, SARM1, MMEL1, TP53INP2, NLRP11, RPL9, PYROXD1, VPS72, RAB20, FOXD2, SENP3, IRF1, MAPK8IP3, TAF8, FXYD1, FOXO1, COL11A1, OR10J5, HARS2, PSAPL1, DTX3, REG3G, TEK, ABCC10, MTERF3, SIRPA, RPP14, BCO1, IKBKG, SNX11, SLC38A2, C6orf120, DACT1, CCDC107, F3, MMP10, WIPI1, TNFRSF17, PATJ, SIGLEC7, EMILIN1, MBOAT1, BPNT2, CCDC125, HAUS1, NEUROD6, SRP9, BNC2, CCDC8, TPD52, DDR2, PPP1R10, PVALEF, PITPNC1, C19orf47, PIP, DHX36, WDR27, NDUFC2-KCTD14, RBFA, RNPS1, JCAD, ITGA6, ITGBL1, CCDC185, PDE7A, TRAK2, TMEM164, PLS1, BPTF, IL20, IFI35, TSGA10, ITLN1, CRBN, SETD7, MARVELD2, ZIM2, TGM2, AMTN, SATB2, FMOD, BUB1B-PAK6, RALY, CHIT1, TSEN2, NOP56, FLI1, CDCA5, SEBOX, ARAP2, OR4A15, BMP4, MMP7, CCP110, JMY, PRX, OR9G1, SLC6A13, CAMK2G, OMA1, SLC35G6, SIRPB2, DDX42, CAPZB, PAPOLG, ADGRA3, RBMS2, IQUB, AMZ1, ZC2HC1C, HEATR6, MIB2, APP, NDUFC2, ASB18, RAB5B, FGL2, FOXL1, EDAR, TFB1M, IZUMO1R, ERGIC2, MUC1, MBTD1, DUSP19, HBP1, ZFPL1, MAT1A, RPRML, PEG3, SERPINF1, STK40, ST6GALNAC1, PLIN1, MICOS10, WDR46, KRTAP23-1, GBP3, TP53RK, CHORDC1, UBOX5, THUMPD2, SLC13A4, SDSL, LRRC4, DMRTA1, ZG16B, HFE, HOGA1, SULT1C2, LPAR5, NT5C2, TMEM126A, COL9A1, RDH13, APOD, RUSC1, EPN3, CIB3, SMIM10, COX16, ME2, CAPZA2, PRICKLE1, ZNF664, TGFBR2, KLHL21, GDE1, KAT2A, RCC2, LMTK2, RBPMS2, C10orf71, WDR91, C19orf33, TGFBR1, CBX1, PCDHGB7, FILIP1, PMEL, PCDHB2, MVP, CRB2, CCNG2, KCTD4, UPF3A, CCDC92, SMAD3, ZNF281, MYL2, RBM18, FOXP4, EIF4EBP2, ZNF766, PIWIL2, OPRD1, FAM180A, GIMAP7, RND3, ATL2, PDHX, PLD3, F10, TIMMDC1, CAND1, ALDH7A1, CNBD2, SORT1, KLHL30, SPICE1, CTF1, TSTD1, SPMAP2, HSPA8, HSPB2, TCL1B, CEP128, DYRK1B, ITIH2, ASXL1, PRPF40A, P2RY13, CROT, SLC24A3, LGALS3BP, ISLR, IL12A, BCL6, CD9, LBR, ZNF710, DSG1, ENPP1, CRYAB, AOAH, NSMCE1, PSMG3, ECM2, FBXO17, FGFBP1, TIFAB, ATP6V1G1, AREL1, SEC14L3, CDK2AP1, CHIA, LYRM9, LPIN3, FCF1, LOXL1, C4orf36, APIP, NOS3, SAPCD1, NTM, KLHL15, TRIML2, UBA2, SH3TC2, FGF11, LCN12, CFB, GORASP2, FRK, PLOD3, PAK1, LRRC8E, RBPMS, ZNF704, NLRP4, MBNL2, TJP2, TMEM67, CYP27A1, CEACAM5, SLC27A5, ADHFE1, SKP1, FAM221A, GGA3, ELMO3, TLR10, SLC25A29, SLC25A38, VIM, HHIPL2, APOBEC3B, DAPK1, PDCD1, JAM3, KCTD11, ERMP1, OR6B2, IL1B, UTP18, PABPC3, ORMDL3, CD79A, ZACN, TPH2, BLNK, IL1A, SH3GLB2, PRIM2, GPR146, ANXA3, TMEM106C, CFAP92, AFF1, MBOAT4, BACH1, RNFT1, PWP1, ZNHIT1, APOA5, MON1A, ANKRD33B, MRFAP1, PDAP1, PYGM, C6orf62, RAB34, VPREB1, MRPS7, NDUFA10, GP1BB, CARD6, FN1, ARL6IP6, TESPA1, BRAF, MAMSTR, HSPB9, SPATA2, GPRASP3, ATP5F1A, DAB1, DEFB1, CDON, MYH2, WDR86, LGR4, AIMP1, TIMCC, CDH5, OSR1, ANKUB1, KLHL41, CCDC102B, TMX3, NID2, EGLN1, CEP97, MTAP, PXN, LIPT1, RHOD, PFDN6, KIR3DL2, PTDSS1, KHDRBS3, OR5D16, FOXC2, UQCRFS1, HCAR1, TXNL4A, SLC9A4, CDC50B, C9, ANK2, HTD2, LCN6, PSMB2, GARIN2, ALG14, SACK1E, PLCD4, INTS7, FXR2, ARHGEF15, RFLNA, EPPIN, MEX3D, SLC7A2, DTL, PRR23C, METTL24, FAM53B, SLC25A24, TUBA1B, EPPIN-WFDC6, TAC3, RAB30, LRRTM3, MPZL2, FASTKD5, UPRT, FOXC1, CALHM5, SMO, MZF1, WASL, WWTR1, TRAPPC3L, TVP23A, COX7A2L, LRP1B, CYP17A1, AGFG2, COX18, LSM2, KRTAP13-3, NLRX1, ECRG4, RNF166, RPS6KA1, TMTC1, C1QC, ACAP1, STIM2, SNRPN, OVCH2, RXFP4, SIX4, DDC, GLO1, ECI1, BUD31, MRPS18B, ZNF322, LMTK1, PCK1, HSPA1B, DUSP14, EFEMP1, FFAR1, RARRES2, DTWD2, PKDCC, ZSCAN16, HINFP, NECAB3, CDH1, RTKN, CTU2, CFAP107, MAN1C1, PSTK, C10orf88, ESPNL, ATP10D, C2CD2L, IL18, RGS20, ANXA11, RAB29, LIAS, PTGDR, SPPL2A, S100P, SHBG, DNA2, TMEM109, CEP120, MRRF, CEACAM7, CHURC1-FNTB, CHURC1, ARHGAP20, SLC23A3, KRTAP5-4, CADM1, KCNQ3, ANO2, RRS1, EIF1, HARS1, CDAN1, COPS4, HMGXB4, SLC39A2, CLIC3, OGFRL1

Column: vdac084_suppl_supplementary_table_s4.xlsx-HypermethylatedProm_NF2alt_vs_D-ensembl
Caption: >91% of targets per sample had at least 80× coverage (Supplementary Tables 3 and **4**)  Click here for additional data file
Genes (373): DPP4, ZMYND15, EFHC2, DHRS12, KCNE3, TRIM72, NTRK1, NRIP3, TPPP2, ADRB3, ANKRD60, STMND1, TMEM131L, RAPGEF4, CXCL14, AKR7L, NR4A1, MKLN1, FZD5, RFTN1, SEL1L3, PDYN, HSF4, SAMD14, PEAK3, HOXD12, THY1, MYO7A, LRRK1, IL12RB2, SLC18A2, COCH, ALDH1A3, CHRD, SMIM20, OSBPL1A, KCNK13, SPON1, IRAK3, JAK3, GRB10, DOCK2, SIGIRR, SIDT1, EFNA4-EFNA3, TNFRSF10C, PAX8, CASR, NKX3-1, PUM1, RIPK3, BCOR, FERD3L, SEMA3F, EBF4, STK32B, BATF2, NIN, LZTS2, ST14, CACNA1H, FEV, CDCP1, PPP1R14A, CNTFR, TYMS, EFNA4, USP32, SHROOM4, P2RX4, NPB, HOXA7, FAM181B, SOX8, CDX2, MXD3, GPR156, FAM131B, MMP9, RIOX1, WNT10B, GUCY2D, BHMT, SLC38A3, MACC1, TMEM71, DRD4, PACS2, THSD7A, SEMA3G, MTARC1, MT2A, PIK3AP1, DIRAS1, MYLK, SHF, SLC38A4, AP3B2, GLDC, LMF1, SLC25A48, COL9A2, ARRDC2, PSD2, DYSF, HOXC6, GAREM1, PAQR5, HEYL, RAMP1, CXCL16, CD83, COLGALT2, BSPRY, NFE2L3, MCOLN3, AAAS, UPP1, CACNA2D3, ARHGAP32, TSPAN12, GDF7, PRDM16, FUT2, SPOCK2, MEIS3, ALPK3, C1orf87, CRYGN, OVOL1, GAL, IGDCC4, BSX, RBP1, SLC16A11, CSTF3, PRIMA1, SERTM1, ATP11A, PCYOX1, HHATL, P4HA3, P2RY14, S1PR1, KANK3, ENKD1, ZSWIM2, BNC1, PFN1, VAX1, IQGAP2, RBP7, PRSS36, CCRL2, CIMIP2C, ADPRH, LRRN2, AARD, RBM47, RHOBTB1, MDK, CELF3, PDE3B, CLUL1, G0S2, GJA3, RHBDF2, CPT1A, CUL1, CCDC136, STOX2, COG2, KCNB1, LOC441239, PPIE, C16orf86, ZDHHC22, CHRDL1, EVA1C, CCSAP, SLC4A11, DNAH1, MPPED1, TMEM178A, C17orf107, MAP3K21, HOXA2, ACVRL1, TBXT, ADAM8, MNX1, VSX2, LAMA3, GADD45A, AIG1, NEUROG1, PLEKHF1, RREB1, TOX2, FBLN2, FXYD6-FXYD2, SEMA6A, MOXD1, HMCN2, LYPD1, ZNF362, NEURL1B, TWIST1, PLEKHG1, B3GNT7, CCDC92B, DENND1B, GAREM2, PODN, PRSS27, EVX2, TMEM178B, SIX6, CHRNB1, ATP6V0C, AKAP12, COLEC12, CD68, BIRC7, KIF1A, C1QTNF4, CFAP90, SLC26A8, ZNF860, LRRC34, NES, UQCC5, FEZF1, CLMB, FAM169A, HPCAL4, NECAB2, CRHR1, PTGER1, KDM2A, UGT8, PRDM1, BBC3, NANOS1, RCBTB2, DCAF12L1, MTRR, CEBPA, TENT5B, MYL3, MMP23B, TCF24, SLC2A4RG, LVRN, MCIDAS, ZNF395, HMGA1, TTYH2, SNN, SGO1, RASGEF1C, THEMIS2, LPCAT2, DMRTA2, SHD, CEP170B, IQSEC1, TMEM229A, EYA4, LENG9, C2CD4D, SOWAHA, PDX1, ADCY3, TCF15, SPINK2, NAGS, HOXA10, RGS10, H1-1, WIPF3, ZNF236, RASL11B, ATP12A, ECEL1, HUNK, MAP7, EPHA1, NFATC3, HPN, NKX6-1, SPAG9, COL18A1, GP5, PDZRN4, B4GALT6, VWA1, NT5DC3, ENTPD2, NTNG1, HR, SYTL1, STEAP4, ATXN7L3B, ARL4C, DLG1, CD248, PHF10, TMEM171, ZFTA, PSMA1, SYN2, LIMD2, AFAP1L2, SDC3, WFIKKN1, PCSK9, MAP3K10, FGF20, CASP6, USP6NL, GRHL2, CABP1, TSPAN13, USH1C, IL15RA, DES, MACF1, PHF11, TTI2, FOXE1, DMRT2, AP3B1, P3H2, MEIS2, MEGF11, PTHLH, PYY, CIMIP4, LYN, GPC1, TNFRSF10D, SLC15A3, DGKH, CHGA, LAD1, RBM20, POLG, EPOR, NEURL1, USP36, ATP6V1B1, B4GALNT3, FAM149A, ADAM19, ULBP1, TNFRSF25, CFAP77, THPO, GDF3, VWA5B1, SAMD1, JDP2, PDZD2, MRM1, PRDM6, FXYD6, CASKIN1, FRAT1, SGPP2, RASSF1, CLMN, RASD1

Column: vdac084_suppl_supplementary_table_s4.xlsx-HypermethylatedProm_NF2alt_vs_D-gene
Caption: >91% of targets per sample had at least 80× coverage (Supplementary Tables 3 and **4**)  Click here for additional data file
Genes (370): RREB1, MACC1, MYO7A, DMRTA2, MACF1, FERD3L, PDX1, LPCAT2, CHGA, PRDM16, VAX1, KDM2A, CXCL14, PPIE, ADCY3, FBLN2, FOXE1, ALDH1A3, NEURL1, TYMS, CABP1, CDCP1, HMGA1, GRHL2, CACNA1H, DMRT2, IL15RA, C1orf87, NTNG1, GJA3, TNFRSF25, EPOR, PPP1R14A, ZNF860, PRSS50, AKR7L, TNFRSF10C, FAM149A, RCBTB2, BSX, C16orf86, CLUL1, LENG9, SGO1, CXCL16, PSMA1, ALPK3, SLC38A3, HR, SYN2, ANKRD60, B4GALT6, CELF3, SEMA3G, THSD7A, MAP3K21, COL18A1, BSPRY, FAM169A, TMEM71, BCOR, STMND1, FXYD6-FXYD2, THY1, WNT10B, ARHGAP32, SOX8, UQCC5, RBM47, SLC38A4, RIPK3, CIMIP2C, GPC1, CASR, NEURL1B, EPHA1, SIDT1, KCNE3, STEAP4, PHF10, HPCAL4, SLC15A3, PODN, FUT2, SPINK2, RASL11B, PRSS36, HEYL, KCNB1, ECEL1, MAP7, THEMIS2, RFTN1, TENT5B, BBC3, ZFTA, CASP6, JDP2, MTRR, PDYN, NEUROG1, KANK3, PSD2, PIK3AP1, MEIS3, MDK, GAREM2, ST14, RHOBTB1, PLEKHF1, GPR156, LMF1, NT5DC3, GAL, ENKD1, RASGEF1C, PRSS27, EBF4, RBM20, PAX8, NFATC3, NES, STK32B, ADRB3, HSF4, GDF3, RASD1, ZNF236, IQGAP2, TCF24, IRAK3, ATP11A, AP3B2, HHATL, TTI2, PHF11, GADD45A, CLMN, LRRC34, BATF2, NR4A1, KIF1A, ULBP1, CASKIN1, DCAF12L1, RAMP1, DHRS12, SHROOM4, RBP1, GUCY2D, WIPF3, C2CD4D, EYA4, PRDM1, CDX2, CFAP90, PTGER1, CHRNB1, PDZD2, SLC4A11, DRD4, PFN1, OSBPL1A, CCDC136, SEMA3F, SPOCK2, CACNA2D3, CFAP77, NECAB2, ATP12A, DIRAS1, SLC16A11, CCRL2, VWA5B1, ARRDC2, SLC25A48, SPON1, ATP6V0C, TTYH2, ATXN7L3B, NAGS, MT2A, SDC3, NTRK1, TBXT, GDF7, LAMA3, CUL1, TMEM229A, ENTPD2, NFE2L3, RBP7, ADAM19, CD83, MEIS2, IL12RB2, ZNF362, RHBDF2, ZNF395, CHRD, DNAH1, GLDC, BNC1, FRAT1, ZMYND15, OVOL1, VSX2, NANOS1, AAAS, WFIKKN1, SLC18A2, SIX6, RAPGEF4, P2RY14, CIMIP4, NRIP3, TMEM171, TRIM72, MCIDAS, MPPED1, SIGIRR, SPAG9, LZTS2, DLG1, CHRDL1, PCYOX1, COCH, TPPP2, SLC2A4RG, CRYGN, CD248, MEGF11, FEV, SOWAHA, TCF15, GP5, MXD3, CEBPA, COLEC12, SNN, DGKH, SYTL1, TSPAN13, USP36, USP6NL, SLC26A8, LYPD1, MYLK, PLEKHG1, STOX2, ZSWIM2, PDZRN4, AFAP1L2, RASSF1, CCSAP, LIMD2, COG2, TNFRSF10D, AARD, MNX1, CSTF3, SMIM20, TMEM131L, LRRN2, IGDCC4, HPN, P2RX4, VWA1, PTHLH, LYN, AKAP12, CPT1A, NKX3-1, MRM1, MYL3, NPB, THPO, UPP1, FAM181B, MMP9, USH1C, RIOX1, POLG, SHD, EVX2, MKLN1, CD68, HOXD12, HOXA2, JAK3, DYSF, HUNK, H1-1, ATP6V1B1, SAMD14, IQSEC1, AIG1, ACVRL1, G0S2, B3GNT7, COL9A2, FZD5, FXYD6, ARL4C, BIRC7, SGPP2, NKX6-1, DENND1B, UGT8, C1QTNF4, FEZF1, TOX2, SAMD1, PRIMA1, NIN, PUM1, MMP23B, P3H2, DOCK2, C17orf107, PACS2, ADPRH, LRRK1, SERTM1, HOXA7, COLGALT2, TMEM178B, MAP3K10, SEMA6A, EVA1C, TMEM178A, HOXC6, CEP170B, MCOLN3, EFHC2, SEL1L3, CNTFR, PDE3B, GRB10, HMCN2, USP32, ADAM8, GAREM1, PYY, DPP4, PCSK9, RGS10, KCNK13, TWIST1, PEAK3, PRDM6, AP3B1, P4HA3, LVRN, HOXA10, EFNA4, SHF, PAQR5, BHMT, ZDHHC22, CLMB, LAD1, MOXD1, FAM131B, S1PR1, CRHR1, B4GALNT3, DES, FGF20, TSPAN12
